Gene lists read by software from the paper's tables and supplementary files (Rummagene). Names were converted to human gene symbols, whatever the organism studied; row order is not kept.

Genes (39): CHST12, SPAG4, ALDH1A3, PMM2, CLDN9, P4HA1, PPFIA4, LARS2, ALDOC, RBCK1, GPC1, POLG, PFKFB1, ANKZF1, IDUA, COQ2, ADH5, GLRX, DLAT, ENO2, STC2, AGRN, TPK1, ALDH2, ANGPTL4, ABCB6, HS2ST1, CHPF2, NDC1, ALDOB, ADAMTS13, PPP2CB, ENO3, NGLY1, SDHB, PDSS2, PGM2, TKTL1, GLCE
Column: DataSheet4.CSV--Varnames; DataSheet5.CSV--SYMBOL
Caption: Click here for additional data file

Genes (12): FLNA, ADTRP, NAT2, CTXN1, APOBEC1, ASCL2, PTPRU, CEACAM7, ALDOB, CLCA1, OLFM4, SNCG
Column: DataSheet1.CSV--SYMBOL
Caption: Click here for additional data file

Genes (24): FLNA, QPRT, REG1A, NAT2, APOBEC1, ASCL2, CFD, CRABP2, FABP2, BCL2L15, CEACAM7, TNNC2, SNCG, AKR1B10, SULT1B1, KRT20, PTPRU, ALDOB, ADTRP, COMP, OLFM4, CLCA1, PIGR, CTXN1
Column: DataSheet6.CSV--SYMBOL
Caption: Click here for additional data file

Genes (458): ANG, PFKP, ADH1B, DPYSL4, SDC2, UGP2, COX15, GNPDA2, PPP2CA, SDHB, NUP205, VEGFA, ELAC2, IL13RA1, PITRM1, CHPF2, CITED2, NDUFAF3, PPP2R1B, FAM162A, NDUFS6, PAXIP1, NSDHL, G6PD, PC, GLCE, SLC37A4, C1QBP, PDHA2, PHKA2, ISG20, TFF3, FUT8, CLN6, HK3, GOT1, FBXL4, SCO2, NUP88, CDK1, NDUFB8, NDUFS7, TMEM126B, HS6ST2, GUSB, HADHA, PPP2R5D, CLDN9, MRPS14, IGFBP3, HSPA5, TK2, GLRX, CAMKMT, IRS2, SLC25A12, AK3, FKBP4, ACSS2, AK4, NDUFS2, FOXRED1, NDUFB3, HAX1, PGM2L1, PFKFB3, CD44, GMPPB, PGK2, B4GALT4, ECD, COX6A2, GAPDHS, ALDH1B1, ALDH3B1, TXN2, PAM, LIAS, PDHB, GYS2, ACAD9, SLC25A21, PCK1, SLC25A19, ISCA1, ADORA2B, NUP210, SERAC1, MRPS34, LARS2, PDHX, SCO1, LDHA, COQ9, HDLBP, ALDOA, MTFMT, PKP2, PDHA1, MET, XYLT2, PPP2R1A, ATPAF2, GATC, DSC2, NUP62, HK2, TPI1, ZNF292, ALDOB, RRAGD, SLC25A4, PGLS, PCCA, NGLY1, EFNA3, NFU1, ADH1A, GFPT1, MED24, CYP27A1, ADPGK, SLC25A3, VLDLR, PER2, LDHB, KIF2A, B4GALT1, CHST4, DNAJC19, AARS2, P4HA2, NARS2, ALDH1A3, YARS2, DLAT, PUS1, AAAS, COXFA4, KDELR3, TGFBI, PFKFB2, NDUFS1, PDSS2, OCRL, COG2, COA6, G6PC2, LDHAL6B, PPFIA4, PKLR, NDUFB11, PMM2, TSFM, MXI1, SEC13, NDUFAF5, LRPPRC, VCAN, RPE, POLG2, ACSS1, ADH6, PCCB, SUCLA2, SUCLG1, ENO2, TP53, STMN1, PREPL, CYB5A, FASTKD2, SYNJ1, COQ2, PGM2, ACAT2, CHST2, TYMP, CAPN5, NUP98, WARS2, NDUFV1, SLC13A5, PYGB, TPBG, GOT2, ARPP19, AGK, MDH2, PNKD, HTRA2, GFM2, HK1, NDUFB9, ADAMTS13, SLC7A7, ME2, EARS2, PLOD2, NUP37, ALDOC, NDUFAF4, PNPLA8, NDUFAF2, SPAG4, TALDO1, GALM, CHPF, SLC25A10, DBT, COQ4, NUP153, HMMR, LHX9, COL5A1, PFKFB1, ABCB6, POLG, SLC25A42, COX16, RANBP2, QSOX1, SLC25A13, SEH1L, FBP1, BCKDHA, TGFA, TRMT10C, PDK3, CLPB, CHST1, GMPPA, ALDH7A1, PGM1, HOMER1, IBA57, NANP, NDUFAF6, NASP, FBP2, NUP93, CENPA, UQCRFS1, NADK2, SFXN4, TPK1, GATB, RAE1, TARS2, SDC1, GCK, NUP107, AGL, ALDH3A2, RYR1, B3GNT3, NUP188, RRM2B, SLC35A3, PPIA, IDH1, MPV17, STC1, ADH1C, GYS1, NDST3, BIK, GAL3ST1, PFKFB4, NUP43, P4HA1, CHST12, NUP54, SLC3A1, GAPDH, ALDH3B2, B3GALT6, BPNT1, TPR, UQCRC2, UQCC3, KIF20A, NDUFV3, DCN, SRD5A3, LHPP, ELF3, HPDL, PHKG2, PRKACG, PGAM4, AKR1A1, ISCU, PDP1, ALDH2, ANGPTL4, OGDH, ENO1, FH, PYGL, GCKR, TPST1, UQCRB, AURKA, PKM, LDHAL6A, GNE, GPC4, PMPCA, NDUFAF1, PPM1B, RMND1, ECHS1, GALE, GFM1, GALK2, MRPS7, HAGH, ALG1, MECP2, GPC3, DGUOK, RNASEH1, MLYCD, GATM, MRPL3, ACAT1, NUP50, SLC16A3, POM121, NDUFA13, ALDH3A1, DLD, SOD1, HIBCH, ALDH9A1, B3GAT1, MRPS16, HS2ST1, COX20, MIPEP, STC2, NDUFS3, LIPT2, NUP155, NFS1, MIOX, LONP1, EGFR, PFKL, MPI, ETHE1, ADH7, CTH, SLC19A3, TUFM, PFKM, PRKACA, TIMM22, IDUA, HSD17B10, ACTN3, DEPDC1, QRSL1, COX4I1, GPR87, ADH5, MRPS22, B4GALT2, NDUFA12, NDUFA11, NUP35, HADH, TKTL1, SLC25A26, ANKZF1, BCS1L, TRMT5, NUP133, TIMM50, ENO3, RBCK1, NUP160, ME1, NDC1, UQCRQ, TXN, PGK1, GTPBP3, COX10, MERTK, PCK2, COPB2, NDUFA9, MRPL44, SDHA, BCKDHB, PRKACB, SDC3, RARS2, MDH1, B3GAT3, PGAM1, PRPS1, CHST6, LDHD, IER3, LCT, PSMC4, NDUFS8, TRMU, GPC1, AGRN, CXCR4, CACNA1H, USP18, GPI, PARK7, SDHD, HIF1A, SOX9, MTO1, CYC1, B4GALT7, POLR3K, NDUFA6, NUP85, PNPO, CA5A, NDUFB10, FARS2, ATAD3A, DNM1L, CARS2, NT5E, PPP2CB, NUP214, GNPDA1, ARTN, GCLC, POM121C, COX5A, EXT1, GALK1, PDSS1, NDUFA10, EXT2, EGLN3, LDHC, TRNT1, HADHB, MIF, PNPT1, AIFM1, LIPT1, PLOD1, TANGO2, DARS2
Column: DataSheet3.CSV--SYMBOL
Caption: Click here for additional data file

Paper: PMC9445192
